Paper: PMC9870011
Source: Rummagene, which extracts columns of genes from supplementary tables. Genes are given as human symbols even where the study used another organism, and not in the table's order.

Column: IANN_55_2156596.nxml--Gene_symbol
Caption: A total of 170,**3**  The top 10 up-regulated and down-regulated circRNAs in PBMCs from RA patients compared with OA patientsLARP4THUMPD2IGHG1ZDHHC6OFD1CDKN3TTC27ATRSCLT1ATMNMRAL1RERGCACNA1AFARP1ALPK1DLL4SNX3SEPW1–
Genes (17): ALPK1 ATM ATR CACNA1A CDKN3 DLL4 FARP1 LARP4 NMRAL1 OFD1 RERG SCLT1 SELENOW SNX3 THUMPD2 TTC27 ZDHHC6
